Paper: PMC5348375
Gene lists read by software from the paper's tables and supplementary files (Rummagene). Names were converted to human gene symbols, whatever the organism studied; row order is not kept.

Column: oncotarget-07-81049.nxml--Genetic_polymorphisms
Caption: As shown in Figure **1**  Characteristics of studies included in the meta-analysisLEPRLEPADIPOQADIPOR1ADIPOR2
Genes (5): ADIPOQ, ADIPOR1, ADIPOR2, LEP, LEPR
